Paper: PMC5572395 (part 1 of 3)
Gene lists read by software from the paper's tables and supplementary files (Rummagene). Names were converted to human gene symbols, whatever the organism studied; row order is not kept.

Column: MSB-13-938-s005.xlsx-Dataset_EV4-gene_symbol; MSB-13-938-s005.xlsx-Dataset_EV4-ensembl
Caption: respectively (|r| > 0.1 and Kolmogorov–Smirnov (KS) two‐sided test, P < 0.05) (Fig 1L, **Datasets EV4**)  Dataset EV4  Click here for additional data file
Genes (153): HIC1, ELF1, ZNF580, ZNF875, ZNF836, IRF3, YY1, AR, CNOT3, ZNF44, FIZ1, TCF3, ZNF267, ZNF358, KLF16, HDAC1, ZNF431, ZNF57, EP300, RFX1, ZNF579, ETV4, SMAD4, MAZ, KLF7, STAT6, ZNF629, ZNF219, TRIM28, NFYC, ZNF468, ZNF23, ZNF480, STAT5A, ZNF341, ETV5, NFKB2, ZNF880, ZNF317, ZNF784, ZNF343, ZNF134, HSF1, ZNF845, THAP1, ZBTB11, ZNF605, ZNF471, AEBP2, TBP, STAT5B, TAF1, E2F3, ZNF746, ZNF697, SETDB1, ZNF513, USF1, ZNF577, DEAF1, ZNF433, ZNF655, ZNF555, ZNF345, BCLAF1, NFYB, ZBTB41, GLI4, ZNF668, REST, GLIS2, ZNF439, CTCF, GABPB1, ZNF41, ZNF816, ZNF718, HDAC2, NRF1, ZNF749, MAF, TCF4, NR1H2, MAX, ZNF546, CREB1, ZNF195, SIRT6, ZNF526, ZNF224, ZNF48, TFE3, ZNF202, ELK1, SP2, ZFP62, ZNF586, ATF4, ZNF823, MZF1, YBX1, ZBTB7A, ZNF184, ETV3, ZNF28, TFCP2, NR2F2, ELK4, ZNF234, ZSCAN12, ZNF589, RARA, ZNF766, ZNF250, ZNF436, SPI1, ZNF672, E2F4, ZNF397, ZNF585A, RELA, CHD2, E2F6, SP4, ZNF12, ZNF189, HINFP, ZNF133, ZNF641, USF2, ZNF335, RAD21, ZNF432, ZSCAN29, ZNF562, RFX2, ZNF808, EHF, GTF3C2, ZNF316, ZNF773, GABPA, ZNF140, SP1, NFATC3, ZNF561, ZNF143, ESRRA, ZNF91, ZNF263, ZNF721, ZNF614, ZNF675

Column: MSB-13-938-s013.xlsx-Dataset_EV12-TCGA_HCC_top-100_genes_after_log-transformation; MSB-13-938-s013.xlsx-Dataset_EV12-Ensembl
Caption: HCC tumor tissue based on both log‐transformed and raw expression values (Datasets EV11 and **EV12**)  Dataset EV12  Click here for additional data file
Genes (98): TMEM97, ZC3H7B, WNT3, HMGCR, COA7, FRRS1, INCENP, FDPS, PKLR, SLC19A1, ACACA, GNA11, CARNMT1, UBE2O, NEK8, CYP51A1, TAF6L, PGAM5, POFUT1, TMEM135, ELOVL5, MVK, ZNF512B, PNPLA3, SLC25A10, PPP4R2, UCHL5, MAN1A1, PRXL2A, NFIC, SPDYE3, SLC30A1, TDRKH, RNFT1, LRP5, STARD4, RAF1, SLC38A10, ABCA5, NOS1AP, CCDC47, SOWAHB, RAB43, KCTD20, SACK1G, SLC38A7, TECPR1, NUP210, FADS2, ACAT2, ZCCHC2, XYLB, IDI1, TMEM38A, KIAA1958, TMEM170B, MSMO1, DNAJC22, RNF123, CELF1, LARS2, PTCD1, GLUD2, MANEA, SOX5, DHCR24, LSS, PDE12, ZSCAN22, DHCR7, RREB1, PANK3, ADIPOR2, MDN1, GANAB, FADS1, SCD, AKAP1, GOLIM4, SCARB1, PRKAR2A, SIGMAR1, SREBF2, SLC16A13, HMGCS1, IFRD2, GPAM, SLC25A44, SLC17A5, POLR3A, STT3B, FICD, PCSK9, SQLE, ACLY, TIRAP, ELOVL6, MYO18A

Column: MSB-13-938-s012.xlsx-Dataset_EV11-TCGA_HCC_top-100_genes_before_log-transformation
Caption: with FASN in HCC tumor tissue based on both log‐transformed and raw expression values (**Datasets EV11**)  Dataset EV11  Click here for additional data file
Genes (98): TMEM97, TIRAP, RAF1, RMND5A, FADS2, ZSCAN22, DHCR24, IL17RC, PDE12, PRKAR2A, UPB1, PITPNM2, SLC6A1, ELOVL6, GLDC, LSS, SYT7, SQLE, GFM2, HMGCR, ALDOC, TKFC, HSD17B7, THRSP, TMEM135, FDPS, ACACB, SAMD4A, SIGMAR1, MGRN1, CNTLN, POLD2, ABCA5, RRP1B, FAABTP, PNPLA3, SLC25A10, ABHD5, ZCCHC2, DHCR7, SLC9B2, QPRT, PGM3, LRP5, MAMDC4, HMGCS1, PER3, LIPA, FDFT1, IFRD2, SLC19A1, ZNF747, PKLR, HNF1A, COBL, LPCAT3, MSMO1, SHROOM1, SYVN1, LRRC2, CCDC57, ABTB2, PDHB, RAC3, UBQLN1, OAF, TMEM170B, HNF4A, CYTH1, GPAM, POFUT1, CEP78, MRPL49, NEK8, THRB, MICAL3, PRXL2A, ACLY, ACSS2, ERGIC1, SCAP, ACAT2, NAGA, ACACA, TMEM198, WNT3, MPPED1, SCD, IDI1, SLC25A44, GBE1, PCSK9, SREBF1, MTOR, STARD4, RNF123, DGAT2, ADIPOR2

Column: MSB-13-938-s012.xlsx-Dataset_EV11-Ensembl
Caption: with FASN in HCC tumor tissue based on both log‐transformed and raw expression values (**Datasets EV11**)  Dataset EV11  Click here for additional data file
Genes (98): ACACA, SYVN1, RRP1B, GFM2, TMEM198, HAPLN4, FDFT1, LIPA, RAF1, MTOR, PRXL2A, ABTB2, THRSP, NLRP6, RMND5A, SYT7, ACACB, SLC6A1, IL17RC, POLD2, PCSK9, UBQLN1, PKLR, SAMD4A, LRRC2, MICAL3, ACLY, SQLE, STARD4, MSMO1, CNTLN, HMGCS1, ELOVL6, PDE12, LPCAT3, RNF123, PITPNM2, GLDC, DHCR7, SCAP, DHCR24, TMEM97, CCDC57, ACAT2, POFUT1, GPAM, TMEM135, MGRN1, SREBF1, RAC3, PNPLA3, ZSCAN22, NEK8, HMGCR, ADIPOR2, PDHB, GCK, COBL, CYTH1, HNF4A, MPPED1, SCD, SLC19A1, UPB1, ADCY1, IDI1, SLC9B2, HSD17B7, SIGMAR1, QPRT, LSS, ACSS2, OAF, IFRD2, ALDOC, SLC25A44, FAABTP, TIRAP, MAMDC4, PER3, NAGA, TKFC, ABHD5, ZCCHC2, ABCA5, FDPS, THRB, RALGPS1, PRKAR2A, DNMT3L, SHROOM1, FADS2, SLC25A10, ERGIC1, DGAT2, HNF1A, TMEM170B, GBE1

Column: MSB-13-938-s006.xlsx-Dataset_EV5-gene_symbol
Caption: 0.1 and Kolmogorov–Smirnov (KS) two‐sided test, P < 0.05) (Fig 1L, Datasets EV4 and **EV5**)  Dataset EV5  Click here for additional data file
Genes (110): BHLHE40, PDCD6, SEMA4G, NTAQ1, TRAF6, ZG16, DCTN2, HNRNPC, FXR2, YIPF2, SH3GLB1, FRK, RNF111, KCTD1, OAS1, NAGK, FAH, NCK2, PIN1, GSTM3, RBM17, GUCD1, PRR13, TFG, RBM39, FAM110A, U2AF2, NINL, RMDN2, GOLGA2, ZBTB5, PSMD9, TXNDC12, EDARADD, PPP1CB, NEU4, CEP76, SNRPA, ABI3, UBXN1, TFCP2, VBP1, NUTF2, SMN2, BAG6, NAF1, GPATCH2L, ZCCHC10, SNAP23, TRIM27, VPS28, PKN1, DIP2A, BLZF1, SNW1, ZBTB9, EXOSC8, UBE2I, ENKD1, STAMBP, TCF4, KCTD9, STX12, CCDC28A, TMEM25, SREK1, CDR2, VPS37C, ZNF20, EAF2, KBTBD7, SIAH1, CEP70, LSM6, TNIP1, TRAF1, TRIM41, RBMX, TRIP10, CDA, ATG9A, IKZF1, TFPT, PNMA1, DTNBP1, SREK1IP1, SDCBP2, CLNS1A, SDCBP, SPG21, SCNM1, GLYCTK, MYO5B, RNF5, PSMC3, SP100, CHIC2, TRAF2, KLHL12, TLE5, WWP1, TXNDC9, UBQLN1, RINT1, MED4, ABI2, DMD, IFT20, CALCOCO2, CEP44

Column: MSB-13-938-s006.xlsx-Dataset_EV5-ensembl
Caption: 0.1 and Kolmogorov–Smirnov (KS) two‐sided test, P < 0.05) (Fig 1L, Datasets EV4 and **EV5**)  Dataset EV5  Click here for additional data file
Genes (109): CHIC2, RBM39, TRAF2, WWP1, SP100, ZG16, GLYCTK, SEMA4G, FAM110A, LSM6, NUTF2, SH3GLB1, PRR13, NTAQ1, CEP76, DTNBP1, EAF2, IKZF1, SREK1IP1, RBM17, PDCD6, CCDC28A, CEP70, FXR2, SDCBP, UBE2I, CDA, EDARADD, TCF4, CLNS1A, VBP1, TLE5, ZNF20, TRAF6, KLHL12, DCTN2, TFCP2, VPS28, TRIM41, BLZF1, PSMD9, NAF1, GUCD1, DIP2A, ATG9A, KCTD9, TXNDC12, UBXN1, CDR2, GOLGA2, U2AF2, NEU4, IFT20, BAG6, PSMC3, TFG, SNAP23, CEP44, TMEM25, RMDN2, UBQLN1, GPATCH2L, RBMX, SMN2, ZBTB5, ABI3, FAH, KCTD1, PIN1, YIPF2, TRIP10, KBTBD7, TNIP1, MYO5B, SIAH1, SDCBP2, NAGK, PPP1CB, VPS37C, STAMBP, SNRPA, TRAF1, GSTM3, ZBTB9, ENKD1, SNW1, ABI2, TFPT, CALCOCO2, PKN1, RNF111, EXOSC8, SREK1, RNF5, OAS1, BHLHE40, TXNDC9, DMD, SPG21, RINT1, NINL, PNMA1, HNRNPC, TRIM27, FRK, NCK2, ZCCHC10, MED4, STX12

Column: MSB-13-938-s007.xlsx-Dataset_EV6-Ensembl
Caption: importance score by using the Random Forest model in the liver (Fig 1M and **Dataset EV6**)  Dataset EV6  Click here for additional data file
Genes (761): LHX2, ZNF841, ZNF300, SOX9, SMAD7, SOX18, ZNF675, ZFP30, ZNF778, ZNF20, HDAC2, ZBTB45, ETV1, ZNF135, SETDB1, MYB, USF1, ZNF624, ZNF397, NFYB, ZNF562, ZNF687, SOX12, ZNF197, SIN3A, GATA4, ZSCAN5A, SMAD3, RBAK, ZNF391, ZNF302, NFATC3, KLF16, NR1H2, ZFP1, STAT5A, ZNF558, PLAGL2, ZNF880, ZNF600, CUX1, ZNF234, AR, ZNF845, HNF4G, STAT5B, HNF1A, ZNF629, ZNF678, ZNF554, ZNF157, ZNF426, ZNF84, TCF3, ZSCAN2, MITF, ZNF568, TRIM28, ZNF44, ZNF516, ZNF25, ZNF354B, PRDM4, DMBX1, ZNF780B, ZNF674, RFX3, ZNF235, TBP, POU2F1, ZNF584, PRDM15, ZNF717, RFX2, ZNF224, ZNF362, ZNF429, NR1I2, ZSCAN29, ZNF646, MAFK, TFCP2, ARID5B, ZNF519, ZNF136, NFE2L2, ZNF639, ZNF354A, ZNF358, ZNF253, SIX5, ZNF580, RUNX1, CEBPD, MAFG, ZNF682, ZNF573, ATF1, ZNF230, TFE3, GTF3A, ZNF184, ZNF689, ETV4, TFEB, ZNF695, CREB1, ZSCAN21, YY1, ZNF114, ZNF461, ELF3, ZNF165, IRF9, EGR3, ZNF256, ZNF664, ZNF776, ETV3, ZSCAN31, FOXO4, NR4A3, HIF1A, ZNF816, ZNF770, ZNF787, ZNF662, RFX1, ZNF619, MTERF1, SOX4, RUNX3, ZNF550, ZNF559, EP300, ZBTB6, ZNF790, ZSCAN20, SOX2, FOSB, SNAPC4, ZNF763, ESRRA, ZNF263, MYBL2, MEIS1, ZNF319, ZNF669, ZBTB16, ZNF30, RXRA, FOXA2, TCF4, ZNF567, ZNF19, ZNF431, CCNT2, ZNF823, ZNF75A, TGIF1, BHLHE40, ZBTB38, MECOM, ZNF761, PRDM14, ZBTB41, E2F4, SRF, ZNF232, CREM, SP4, ZNF587, ELK3, ZNF195, ZNF18, SMARCC1, KLF7, NR1D1, HDAC1, ZBTB14, KLF3, ZNF585B, ZNF140, ZNF251, ZNF26, ZNF700, ZSCAN18, CEBPA, MAFB, PAX4, ZNF620, ZNF569, ZNF440, TFDP1, ZNF613, AIRE, ETV5, BRCA1, NRF1, NFIX, ZNF484, ZNF718, ZNF496, BCL3, KLF13, REST, FOS, ZNF665, POU2AF1, NFATC2, GTF2A1, NFIB, ZNF749, ZNF668, DBP, IRF3, PPARG, ZNF160, ZNF174, PRDM10, CENPB, ZNF3, POU3F4, ZNF335, ZBTB42, ZNF80, MYC, ZNF460, ZBTB33, TCF7, PBX1, TCF7L2, ZNF444, NFIC, ZNF766, ZNF507, SREBF1, ZBTB39, RELA, REL, BRF1, ZNF875, KLF15, IKZF1, ZNF37A, ZNF789, ZNF296, RARB, NHLH1, BATF, ZNF213, ZNF606, TCF7L1, ZNF623, ZNF77, ZNF121, ZNF226, ZNF468, ZNF485, ZBTB7A, ZSCAN22, KLF11, ZNF837, ZNF419, IRF2, ZNF510, ZNF41, DDIT3, ZNF345, FOXN2, E4F1, RORA, RARA, AHR, ZNF316, ZNF181, ZNF846, KLF4, ESR1, ZNF564, ZNF341, ZNF786, ZNF22, ZNF205, ZBTB20, ONECUT2, SIRT6, BCLAF1, ZNF79, GLI1, ZNF805, HIC1, JUN, GATA6, ZNF649, ATF3, ATF6, ZBTB35, ZXDC, RFXANK, ZNF688, MEF2C, ZNF561, ZNF417, NKX3-1, ZNF35, SMAD5, ZFX, SMAD6, ZNF500, ZNF420, ZNF529, ZIC1, ZBTB5, ZNF543, HINFP, SP2, GLIS3, ZNF304, ZNF589, ZNF69, ZNF506, ZNF721, ZNF17, HNF1B, PPARA, BACH1, ZNF570, MEF2A, MYF5, MZF1, THRA, ZNF250, ZNF740, NR2C2, ZNF548, ZNF771, ZBTB26, ZNF436, MLXIPL, ZNF540, KLF10, ZNF746, ZKSCAN4, GLIS1, SPIB, TCF12, ZNF571, ZNF528, ZNF382, ZNF836, NFATC1, NFYA, ZKSCAN3, ZFP69B, ZNF407, IRF7, YY2, E2F1, IRF4, ZNF792, CTNNB1, ZNF782, TBX2, ZNF320, ZNF394, ZNF709, GATA2, ZNF134, ZNF597, ONECUT1, E2F3, BPTF, DLX1, ZNF614, ZNF586, ZFP62, ZNF557, ZNF670, GTF3C2, ZNF784, ZNF433, ZNF75D, ZNF317, E2F6, ZNF627, ZBTB24, ZNF211, ZNF2, ZNF736, ZNF329, EGR1, BCL6, ZNF891, TP53, MECP2, PURA, ZNF254, ZNF324B, ZNF331, ZNF83, HOXC10, HES1, ZNF583, SOX5, HSF4, ZNF396, ZNF155, ZNF501, SOX6, HMBOX1, ZNF219, CBFB, PLAGL1, ZNF684, ZNF28, ZSCAN9, ZIK1, ZNF334, HSF1, ZNF236, ZNF552, ZNF585A, ZNF202, ZNF777, ZNF322, SNAI1, ZNF350, ZNF57, SREBF2, ETS2, ETS1, ZNF180, IKZF2, ATF2, ZNF148, ZNF860, EMX1, NR1I3, RFXAP, JUNB, XBP1, SALL1, ZNF248, NR1H3, ZNF449, ZNF605, ZNF652, ZNF582, ZNF404, ZNF227, ZNF441, ZNF526, INSM2, ZNF141, POLR3A, MXD3, HSF2, ELF1, ZNF814, NR5A2, ZNF551, ZNF438, BDP1, FOXA1, GLIS2, EHF, ZNF514, HNF4A, ZNF70, HMGN3, SP1, ZNF287, RAD21, NR2F6, ZNF799, ZNF549, GLI2, GTF2A2, ZNF274, SMAD9, TEF, NFIA, NKX2-3, PBX2, ZNF615, SMAD4, ELF2, ISL1, ZBTB46, ZNF555, YBX1, ZNF521, HESX1, ZNF133, ZBTB11, ZNF266, ZNF785, ZNF366, ZNF616, ZNF212, ZNF710, ZNF525, ZNF680, FLI1, PRDM1, ZNF780A, ZFPM1, ZBTB49, NR4A2, CNOT3, DEAF1, LTF, ZNF324, IRF8, ZNF222, STAT1, ZFP14, ZBTB4, ZNF12, ZNF200, ZSCAN12, NR3C1, ZNF493, ZNF572, ZNF124, FOSL2, SMC3, NR2F1, ZNF93, GLI4, EGR2, STAT6, ZNF33A, ZNF71, ZNF563, ZNF765, SP3, ZNF544, ZNF225, GABPA, MXI1, ZNF343, SOX13, PPARD, ZNF430, HLTF, ZNF480, ZNF408, PRDM5, STAT2, ZNF691, EOMES, ATF5, RELB, CEBPG, ZNF879, ZBTB47, ZNF90, ZNF132, TFAP4, MAX, ZSCAN26, THRB, USF2, ZNF768, IRF6, NRL, GFI1, ZNF189, MXD4, ZNF33B, KLF5, ZNF285, GTF2B, NFYC, MYBL1, ZNF23, MAFF, HOXC11, POU6F1, ZNF527, ZNF143, IRF1, ZNF574, ZBTB18, ZNF546, LBX2, MAF, ZNF223, ZNF283, ZNF502, RXRB, NFIL3, ZNF101, ZNF182, FOXC1, ZFY, ZNF667, POU5F1, ZNF175, RBPJ, ARNT, ZNF581, FIZ1, ZNF439, ATF4, BCL6B, FOSL1, ELK1, TBX15, NFE2L1, PEG3, ZNF264, GTF2I, ZSCAN25, ZNF92, SPI1, ZNF418, IRF5, ZNF169, TAF1, ZSCAN16, ZNF701, ZNF791, ZNF470, SMAD2, NFKB1, ZNF853, VENTX, ZNF432, ZNF599, ZNF48, FOXA3, ZFP64, PBX3, ERG, ATF7, FOXO3, AEBP2, TBX3, EPAS1, STAT3, ZNF267, ZNF708, ZNF367, JUND, ZNF660, ZNF100, MSX1, MTF1, ZNF626, RFX5, ZKSCAN7, FOXK1, ZNF85, ZNF16, ZBTB7B, ZNF383, ZNF813, ELF4, TEAD4, ZNF711, ZNF513, ZBTB1, CHD2, ZNF808, ZNF282, ZNF727, ZNF445, ZSCAN30, ZNF641, ZNF483, BARHL2, ZNF45, ZNF10, GTF2IRD1, MXD1, ZBTB8B, FOXN1, ZNF607, ZNF454, ZNF835, TEAD1, GABPB1, NKX3-2, HOXB3, MEF2D, SMAD1, ZFHX2, ZNF81, THAP1, HOXA5, NFAT5, NFATC4, ZNF773, ZNF672, ZNF577, ZFP57, ELK4, NKX2-2, ZKSCAN8, ZNF677, ZNF337, ZNF524, ZNF697, ZNF146, ZNF595, ESRRG, HAND2, ZNF275, ZNF91, CEBPB, ZNF658, ZNF260, ZEB1, SMARCC2, ZFP90, ZFP69, ZNF579, FOXO1, ZNF772, ZBTB12, GATA3, ZNF467, DMRTA1, HOXA9, PARP1, ZNF621, RREB1, ETV6, CTCF, ZNF34, ERF, ZNF138, ZNF764, ZNF384, NR4A1, IKZF3, RARG, BACH2, ZNF793, PATZ1, NR2F2, PAX9, ZNF565, STAT4, ZNF471, ZNF76, NFKB2, ZNF655, HLF, SCRT1, SNAI3, MAZ, ETV7, ZBTB40, ZNF443, ZNF398, POU2F2, NR1H4

Column: MSB-13-938-s007.xlsx-Dataset_EV6-TF_symbol
Caption: importance score by using the Random Forest model in the liver (Fig 1M and **Dataset EV6**)  Dataset EV6  Click here for additional data file
Genes (762): FOXO1, REST, ELF1, ZNF480, ZNF599, ZNF146, FLI1, THRA, ZSCAN26, ZFP14, KLF4, TFEB, ZNF646, ZNF285, CREB1, ZNF662, ZNF225, E2F4, IRF6, PATZ1, ATF6, EGR1, NR4A2, ZSCAN29, ZNF227, ZNF484, ZNF792, GFI1, KLF11, ZNF837, ZNF543, ZNF345, BCL3, ZNF502, RARB, ZNF595, ZNF3, SOX18, SOX5, ZBTB16, ZNF275, SPIB, GTF3C2, PLAGL1, STAT4, ZNF76, ZNF567, GATA6, ZSCAN22, ZNF71, ZNF695, CTCF, ZNF557, POU5F1, ZNF250, RUNX1, HINFP, SNAI1, ZNF267, STAT6, SOX6, EOMES, ZNF274, NFE2L2, STAT2, ZFX, ZNF540, ZNF507, MECP2, ZBTB26, NFATC1, ZNF493, ZNF563, SOX12, SMAD1, ZNF83, SREBF1, CTNNB1, ZBTB6, AR, ZNF555, TCF7, NR2F2, ZNF835, ZNF776, GLIS1, ZNF524, ZNF772, ZEB1, ZNF621, ZBTB12, ZNF574, ZNF226, ZNF320, ZNF789, CEBPD, ZBTB24, NFIX, ZNF85, E2F6, FOXC1, ZNF300, SMAD3, NR4A1, NFYA, ZNF461, RELB, ZNF688, ZSCAN2, TBX2, PRDM15, ZNF25, ZNF589, ERF, ZNF236, ZNF558, ZNF383, ZNF358, POLR3A, ZNF394, SMARCC1, MAFG, BPTF, ZNF22, ZNF773, ZIK1, HSF1, ZNF296, FOXN1, SP4, HAND2, ZNF93, ZNF33B, ZNF655, ZNF483, FOXA3, ZNF561, ZNF791, ZNF549, SCRT1, ZNF544, ZNF350, ZNF711, ELK3, BHLHE40, TRIM28, ZNF75A, ZNF740, ZNF454, ZNF184, EP300, ZBTB14, PAX4, ZNF875, ZNF12, ZNF418, ZNF616, IRF2, NR4A3, LBX2, ZNF283, ZBTB1, E2F1, ZNF439, TCF3, ZBTB7B, GTF2A2, ZFP30, ZNF571, ZNF165, ZNF680, ZNF337, ATF5, ZNF639, ZNF675, ZFP69B, RFX3, MXI1, ZNF117, ZFY, ZNF143, ZNF223, ZNF641, ZNF335, REL, ZSCAN16, TEAD1, ZNF2, BCLAF1, HDAC2, HNF1B, MXD3, ZNF121, ZNF302, ZBTB7A, ETS2, ZNF433, SMARCC2, MECOM, ZNF765, SP1, MAF, DEAF1, ZKSCAN3, ZNF619, ZBTB8B, NR1I2, ZNF736, ZNF607, ZNF718, NFIA, ETV5, TFDP1, NR1H4, ZNF597, FOXN2, ZNF606, ZNF304, ARNT, ZNF260, NR1H2, ZNF816, ZNF319, ZNF516, ZNF471, NFIB, JUNB, TCF4, ZNF546, RFX1, CCNT2, ZXDC, ZNF440, ZBTB40, ZNF235, ZSCAN12, ATF3, ZNF234, ZNF362, ZNF660, ZNF329, SIN3A, ZBTB41, BACH2, TP53, SRF, ZNF90, FOXO3, TCF12, SIX5, ZNF790, ZNF879, GLI1, RFXAP, ZNF669, ZNF583, ZNF77, ZBTB20, ZNF431, GTF2I, RFXANK, ZSCAN20, ZNF667, NRL, CBFB, ZNF554, MEF2D, ZNF808, ATF1, ZNF41, NFAT5, PURA, NFYB, TBP, ZNF766, ELF2, GTF3A, RARA, ZFP57, ZNF133, ZNF689, ZNF548, ZNF101, ZNF134, GATA2, MSX1, ZNF782, ZNF189, ZNF20, ELF3, ZNF354A, POU6F1, STAT5A, MZF1, NFATC2, ZNF577, ZBTB33, ZNF710, ZNF219, ZNF407, DBP, HOXB3, NKX3-2, PLAGL2, ATF2, NR3C1, ZNF124, ZNF114, ZNF251, RUNX3, ZNF382, SNAPC4, MTF1, ZNF793, TCF7L2, ZNF180, PRDM4, ZNF426, ZKSCAN8, TCF7L1, ZBTB49, HMGN3, ETV1, KLF7, ZNF23, ZSCAN31, PRDM5, ZNF205, EPAS1, ZNF572, GLIS2, BACH1, RREB1, ZSCAN25, FOXO4, ZNF846, ZNF629, ZNF506, ZNF627, ZNF569, TFE3, HMBOX1, ETV3, NR2C2, ZNF182, FOSL2, ZNF613, ZNF684, NFKB2, ZFP62, TFAP4, ZFPM1, ZNF528, ZNF69, ZNF860, NR1H3, ZNF28, INSM2, ZBTB39, ZNF367, ZNF213, ZNF100, KLF16, ZNF287, ZNF700, BCL6B, ZNF232, FOSL1, ZNF527, ZNF132, ZNF586, NFIC, TEAD4, FOXA1, RXRA, NKX3-1, ZNF432, ZNF44, GLI2, ZNF664, ZNF334, ZNF823, GATA4, E4F1, MYF5, BARHL2, ZFP69, BCL6, ZNF224, ZNF81, ZNF510, ZNF746, ZNF331, CEBPB, HLF, ISL1, NR2F6, ZNF10, ZNF317, HDAC1, MAFB, ZNF200, IKZF2, SMAD4, ZNF496, ZNF57, ZNF565, ZNF175, ZNF880, PBX1, ZNF26, ZNF670, ZBTB47, ZNF160, ZSCAN21, ELK1, RELA, DMRTA1, SMAD7, ZNF805, ZNF45, ZNF91, KLF3, ZNF256, MXD4, ZNF197, IRF3, USF2, ZNF397, ZNF585A, ZNF761, CNOT3, POU2AF1, HSF2, ZNF70, IRF9, ZBTB42, ZNF420, ZNF579, SP3, ZNF324B, JUN, SPI1, ERG, CEBPA, MYB, ZBTB4, MTERF1, POU3F4, ZNF652, PRDM14, ZNF813, ZNF444, ZNF581, ARID5B, IRF8, AEBP2, ZNF500, ZNF614, ZNF564, DDIT3, HLTF, KLF5, NFE2L1, GABPB1, ZNF17, RFX2, HNF4G, ZNF485, ZNF366, PPARG, MAFF, ONECUT2, ZNF202, ZNF136, ZNF80, XBP1, RARG, ETV7, ZNF605, ZNF354B, IKZF1, ZNF697, ZNF764, ZNF573, HOXA5, NFYC, ZNF624, IRF4, PARP1, TFCP2, ZBTB11, HOXC10, HESX1, TBX15, ZNF682, GTF2A1, NKX2-2, ONECUT1, ZNF470, MAFK, ZNF254, HOXC11, ZNF445, BDP1, ZBTB46, GTF2B, ZNF836, ZNF672, ZNF18, DMBX1, SOX9, ZFP64, ZNF195, ZNF786, ZNF678, ZNF460, ZNF169, HOXA9, PRDM1, ZNF529, PBX2, ZNF559, ZNF419, BRF1, ZNF449, DLX1, ZBTB5, ZNF212, ZNF514, SOX4, ZNF404, ZNF141, ZSCAN30, ZBTB45, ZNF441, ZNF408, THRB, ZNF771, ZNF814, ZNF34, PAX9, ZNF674, ZNF468, ZNF263, NHLH1, KLF15, SMC3, ZNF230, CENPB, ZNF341, SETDB1, ZNF264, SMAD5, ZNF780A, NFIL3, FIZ1, ZSCAN18, ZNF436, JUND, ELF4, ZNF568, HSF4, ZNF16, ZNF562, MYC, ZNF429, ZNF501, ZNF157, VENTX, ZNF778, ZNF253, ZFHX2, ZNF587, FOS, ZNF513, ZNF430, RBAK, ZKSCAN7, ZNF391, GTF2IRD1, ZNF79, BRCA1, ZNF443, FOXK1, ZNF222, STAT1, ZNF248, ZNF615, ZNF30, THAP1, NR5A2, RXRB, SREBF2, ZNF138, AHR, ZNF174, RFX5, STAT3, NRF1, ZNF623, ZNF266, HNF1A, ZNF668, MYBL1, USF1, ZNF551, ZNF550, NFATC3, ZBTB18, SMAD9, ZNF763, LHX2, PPARA, ZNF398, ZNF324, ZNF181, E2F3, MXD1, SALL1, IKZF3, ZNF33A, SMAD6, ZNF717, ZNF677, CUX1, MAZ, ZNF438, GLI4, ZNF316, ZNF384, ZBTB38, KLF10, SMAD2, ZNF600, ZNF48, ZNF552, ZNF526, SOX13, IRF7, ZNF780B, ZNF709, NFKB1, ZNF891, ZNF620, ZNF665, CREM, ZNF467, GABPA, YY1, MEF2A, HIC1, POU2F2, STAT5B, NKX2-3, ZNF721, ZNF584, HNF4A, ZNF658, TGIF1, GLIS3, ZNF799, CEBPG, ZNF282, ZNF92, NR1D1, TEF, ETV6, YY2, ZNF708, ZNF784, ZNF322, ETS1, EGR2, LTF, ELK4, BATF, ZNF37A, ZKSCAN4, CHD2, ZNF343, ZNF580, ZNF19, KLF13, AIRE, ZNF148, ZNF626, EHF, ESRRG, ATF4, MEF2C, MAX, ZNF691, MYBL2, EMX1, ZSCAN5A, ZNF749, ZNF768, ZFP90, MLXIPL, ZNF770, PPARD, ZFP1, IRF5, ATF7, GATA3, ZNF845, ZNF140, MEIS1, FOXA2, ZNF687, IRF1, ZNF727, ZIC1, RAD21, ZNF519, ZNF417, PEG3, SNAI3, TAF1, ZNF841, YBX1, HIF1A, FOSB, ZNF787, ZNF135, RBPJ, SP2, ZNF521, POU2F1, ZNF853, ESRRA, MITF, ZNF84, ZNF396, PRDM10, ZNF585B, EGR3, NR1I3, SIRT6, SOX2, ZNF35, NFATC4, ZNF570, ZNF777, TBX3, ETV4, PBX3, ZNF75D, ZNF211, ZNF155, HES1, ZNF525, ZNF785, ZNF582, RORA, ZNF701, NR2F1, ESR1, ZSCAN9, ZBTB35, ZNF649

Column: MSB-13-938-s008.xlsx-Dataset_EV7-gene_association
Caption: identified hundreds of clusters of reactions with highly co‐expressed enzymes by using hierarchical clustering (**Dataset EV7**)  Dataset EV7  Click here for additional data file
Genes (623): HSD3B7, HMGCL, GALM, MINPP1, CROT, BBOX1, WARS1, HAL, SLC37A4, COQ2, CYP1B1, PIK3C3, GSS, ESD, SLC25A10, FARS2, MCEE, PIKFYVE, DCXR, CDIPT, PIGX, SLC24A2, ALOX15, BAAT, GUK1, SLC25A17, SLC36A1, HSD11B1, PTDSS2, CYBRD1, LCT, AMDHD1, CYP2C19, CYP2C9, MDH2, GCDH, EHHADH, STS, AGMAT, ACOT8, GPD2, MTR, HCCS, SLC9A7, AOC3, GANAB, SLC17A5, PCYOX1, PNP, AICDA, LCAT, SLC5A9, SQLE, AKR1A1, MTHFD1, CYP1A2, DAO, DHPS, IDO1, HPD, ADA, FASN, GPT, TAT, G6PD, ALG10, ABCC1, GALT, GMPPA, PGD, UGT8, CYP2R1, ABCC3, GPT2, SUOX, HIBCH, SLC30A1, ITPK1, DBT, GAMT, SULT1E1, GOT1, MLYCD, CARNS1, CMPK1, ECHDC2, DBH, HACL1, PEMT, SLC25A19, APIP, NMNAT1, LIPT1, ACADSB, AKR1C1, GUSB, GLCE, ALG2, MPI, GLB1, GGH, MOGS, IVD, CYP11B2, MTHFD2, COQ3, SLC5A5, GANC, INPP1, DGUOK, CYP21A2, FUT9, PCTP, BPGM, MANBA, GLTP, TMLHE, SLC39A7, SFXN3, AK3, MOCS1, FDFT1, NUDT5, ST6GALNAC6, PGM2, SLC25A16, TGDS, SLC25A3, TH, HNMT, GLA, CERK, SOD1, SORD, MGAT1, SLC26A1, ALLC, ATIC, PGS1, PLOD3, ALG8, AANAT, XYLB, GPHN, HSD17B7, CYP39A1, ALG9, DCT, GMDS, AGL, ST3GAL3, GSR, ALOX12, PNPT1, PTGR3, BLVRB, KDSR, CEPT1, AASS, SLC12A3, AKR1C4, SLC5A6, ENOPH1, SLC29A4, PSPH, ACP2, PNMT, SLC33A1, DLAT, ENPP2, MOCS2, HPRT1, KMO, SLC2A9, GAA, RPE, GLYCTK, SLC25A1, SLC35B4, PPOX, SLC28A1, SLC7A5, CH25H, SLC29A2, NUDT12, COASY, COQ7, OPLAH, SOD3, ALG3, SLC2A3, UROC1, HSD17B12, GCH1, ABCB4, TNNI3K, TPI1, HSD17B4, PDXK, SLC29A1, ST6GALNAC1, LIAS, SULT2B1, SLC29A3, DHDDS, GDA, SLC16A10, SGPL1, AKR1C3, SLC13A5, ACADM, ABCD1, CYP26A1, SLC10A6, CYP7B1, PCK2, B3GALNT1, GNS, CAT, AGXT, SLCO2A1, SLC25A20, AMD1, B3GNT2, HOGA1, PIGV, HGD, ASAH1, ADH5, SHMT1, ALOXE3, GNMT, BCO1, SLC25A2, SARDH, DTYMK, CHDH, CYP46A1, GNPAT, GAL3ST1, ST8SIA1, AQP9, STARD3, DPAGT1, SLC6A5, ST6GALNAC2, NMRK1, FDXR, NSDHL, UXS1, UST, CMPK2, B4GALT7, SLC26A6, PCK1, KARS1, SLC6A6, RBP1, FECH, PIGN, GLYAT, PLA2G7, ARSB, ODC1, AMT, ACAT1, SGSH, ADPRH, ISYNA1, SLC22A2, SLC40A1, MTFMT, GALC, ALDH7A1, DPYD, CHIA, GOT2, FAAH2, UGCG, CRAT, PISD, AK5, DHFR, RAD1, B3GALT6, A4GNT, SLC28A3, QARS1, ALOX5, NAGA, PPCS, ACOT12, TYMS, SULT2A1, NAMPT, GCAT, SLC35A2, AZIN2, GPLD1, SLC38A5, ABCB6, FNTA, CLYBL, ALDH9A1, CYP2C8, CARS2, SLC6A9, SLC5A1, B3GNT3, CPS1, CHST7, HAAO, MMUT, FUT8, DPYS, CTH, MIOX, CYP3A43, CYP3A7, ALG12, INMT, POMT1, BTD, HS2ST1, ALG1, TKFC, FH, CS, B3GALT5, HPGD, MGAT2, SLC16A2, TYR, BCAT2, SCLY, UGP2, SLC6A3, GMPS, AMACR, HSD11B2, CYP24A1, MGAT3, PIPOX, CYP2E1, SLC4A7, DCTD, PMVK, B3GNT5, TALDO1, MRI1, OTC, LDHD, NAPRT, QPRT, AGK, SLC6A7, DDO, UROS, ACOX2, SLC6A11, ST3GAL6, ALDH6A1, ALDH4A1, RBKS, NTPCR, ASS1, CDO1, SLC22A1, HGSNAT, ACACB, GPD1, DDC, HS3ST4, PAICS, SLC6A12, GPCPD1, IPMK, CYP27A1, MVK, B3GNT6, COQ6, DCK, EXT1, ALDH18A1, ENPP6, PTS, SLC25A26, ETNPPL, NANS, SLC13A1, SLC6A8, AUH, MTHFR, AFMID, QDPR, PCYT2, SLC16A1, FOSL1, PPCDC, GPI, HYI, SLCO1A2, SARS2, ALG14, ST8SIA5, CYP11A1, SLC32A1, ACLY, GCNT2, SC5D, GM2A, PTGIS, DHCR24, PNPO, SLC35B2, RARS2, GNE, TPO, SLC35D1, LDLR, SLC6A19, ACMSD, ST3GAL5, HS6ST3, RPIA, DOLPP1, NT5E, ACY1, GOT1L1, CYP26B1, GNPNAT1, TM7SF2, CYP8B1, AQP8, DEGS2, KYNU, AMDHD2, IDUA, PHGDH, CYP17A1, UGDH, FAH, LSS, SLC17A7, ASMT, GLS, UROD, SLC17A1, ABAT, UPB1, GALE, SLC5A7, NT5C3A, ASNS, GCNT1, AKR7A2, DLST, DERA, DPEP2, SLC16A9, SI, SLCO1B1, NNT, PIGZ, B4GALT5, ARSA, MGAT5, DEGS1, PFAS, AOX1, PSAT1, DHCR7, CYP7A1, HLCS, SLC7A6, CBR1, CYP4F12, APRT, NME4, GARS1, SLC26A4, NANP, GATM, SLC25A11, CYP3A4, PLCB1, AGPS, LDHA, ABCC4, PLPP1, GBA1, CERT1, COQ5, RFK, ICMT, RDH5, ADPGK, TECR, SLC30A7, PHYH, AGXT2, SLC6A4, IDS, AACS, NNMT, CYP51A1, SLC13A2, CRYZ, PAH, CYP2C18, NT5M, SRM, SLC47A1, NAGLU, SLC25A21, ABO, HIF1A, SLCO2B1, ADI1, ENGASE, FTCD, PHOSPHO1, NIT2, DLD, FPGS, NADSYN1, SHMT2, PGM3, MTHFS, UMPS, SMPD3, SLC35A1, SLC7A2, DMGDH, RENBP, B4GALNT1, OAT, SGPP1, FCSK, GFUS, GART, TK1, MVD, GBE1, DOLK, PIGB, KHK, DHODH, PTEN, CAD, ACAT2, GRHPR, IPPK, RHAG, CYP4A11, B3GALT4, SLC2A1, SLC22A7, EPHX1, XDH, BCAT1, A4GALT, TPK1, SLC37A1, CMAS, CPOX, FAAH, PTDSS1, FAM20B, CYP2F1, SLC46A1, GLS2, ACSS2, SRD5A3, HMBS, SLC38A3, PC, AKR1D1, SLC5A11, AADAT, EBP, GGCT, KYAT1, SLC28A2, UGT1A10, ABCA1, NT5C, SLC19A1, HMGCR, PPAT, ALG5, ADO, SPR, SLC13A3, DBI, NAGK, LIPT2, PIGL, TK2, ALG6, ALAD, SLC27A2, PLPBP, GBGT1, ALG11, SLC22A5, IL4I1, MTAP, NAGS, DUT, CHAT, SLC2A13, SLC35D2, ITPA, AGA, CBS, LTA4H, FUT3, PRODH2, GSTZ1, SLC35C1, MGAT4C, L2HGDH
